Paper: PMC10196687 (part 1 of 4)
Source: Rummagene, which extracts columns of genes from supplementary tables. Genes are given as human symbols even where the study used another organism, and not in the table's order.

Column: supplementary_file_6_ddad009.xlsx-Shared_AD_Covid_Genes-22_Covid-AD_Shared_Genes
Caption: Click here for additional data file
Genes (22): MAPK3, RELA, NFKB1, ADAM17, EIF2AK2, MAPK9, PIK3CD, PIK3R2, MAPK1, MAPK10, PIK3R3, PIK3CB, TNFRSF1A, PIK3R1, CYBB, TNF, IL1B, IKBKB, MAPK8, PIK3CA, CHUK, IL6

Column: supplementary_file_6_ddad009.xlsx-Initial_Gene_List-Gene
Caption: Click here for additional data file
Genes (2394): PLAAT1, RGCC, NRXN1, MEIS2, MRPS27, CASP7, MIA, CDC25B, ADAM19, SLC4A8, ACVR1C, TGIF2, ZSCAN2, ZFPM2, SNAP23, VAMP2, LRRC7, C8orf88, DUXA, CLDN11, EGR3, AKR1C1, EXOC6, TLX3, DUSP3, SLCO4C1, VPS39, PAX2, SP7, ADGRE5, PAK3, ATCAY, CREB3L4, NPHP4, HNF1A, MTRF1L, UBAP2L, ATP10A, COX7A2L, ZNF326, ZSCAN30, TP63, CACNB1, AVL9, VSX1, PDHA2, HS1BP3, RPL27, WFDC2, PAX7, BASP1, TPM1, ITCH, RABGEF1, RDH12, STK25, COX8A, RPL26, ANLN, H2BC5, PCSK2, GLI2, MEIS1, ARHGEF4, DGKB, CCDC167, CTCFL, ZNF683, NFKBIZ, ABHD17B, CFAP221, AGAP1, CPLANE1, MOBP, PIEZO1, BIRC3, ZNF35, IMMP1L, MTMR1, ATMIN, SCTR, CIRBP, TPT1, ELF3, WDR91, CCZ1, OARD1, ZNF92, DMRT1, TMEM185B, NUTF2, ABCG8, ACYP1, BAZ1A, TFEB, GRHL1, MED20, NUP188, CHST6, USP43, ATXN2L, PRAF2, SRM, YWHAH, RPL7, TNFRSF1A, ZNF449, SERINC3, FOXE3, FLII, NR1I2, DNAL4, NFIA, ADA, PSMG1, KIF3A, KMT5B, ADAM23, ATP5MG, PIK3CD, ZNF565, CEP104, PYGL, CEBPB, SOX9, PPP1R7, HEXD, STAT5B, SPARCL1, GMEB2, SMAD3, SINHCAF, SMAD2, FBH1, TFDP3, PPM1D, PIK3R3, C11orf71, CD55, FLAD1, BOP1, ZBTB42, TBX5, ADAMTS1, ASGR1, STAT3, CCNC, FGL2, UCHL5, LHX6, SHMT2, IRX1, CXCL14, EVX1, SAMD11, OR4N2, FOXD2, BARX1, ALDH1A3, ELF1, WDR59, CHST5, KBTBD2, KCNQ3, ACSL1, CARHSP1, MMP14, NOVA1, HMX2, TGIF2LY, RORC, CAPN3, FOXB1, AATF, TRIM54, RNF31, SP2, H2BC7, CYB561, NSD1, TMCC2, FOSL2, ORM2, SPIB, RTN1, DHRS4L2, B3GALT1, POGK, CBX6, HOXC9, HOXB4, DNAJB14, WWC3, SATB2, SV2C, RUNX2, HMX3, DYNC1I1, FOXC2, CD22, SUPT20H, SHOX, EFHD2, SPG7, SLC44A5, MOCS2, RIDA, GSTM1, TRAF4, GRAMD1C, ARRDC4, IL6, CYP26B1, SLC25A23, CATSPERG, FIGLA, MT1G, CEPT1, TAF9, DENR, VASP, MYOG, RFX3, TLX1, LHX5, PPL, UBA5, IRF5, GABARAPL1, FAT3, STAMBPL1, TRIM36, ANO3, ABCB1, TNFAIP3, ZFAND2A, NREP, ZNF365, RCAN2, PRPF19, NDUFA12, CTU2, FOXD4L5, CLSTN1, FGF9, GAL3ST4, TRIM56, RPS15A, NPAS3, SYT5, RREB1, MYBPC1, PISD, CLMN, AAR2, WARS2, TRPC1, NR5A1, CDX1, DUSP22, ENPP1, IRF2BP2, WDR37, ZNF263, SEC24D, PIGA, DNAI7, RBM6, BLVRA, CREB1, AMBRA1, TAF1C, HOXC8, ATP6V1C2, CSNK1D, APEH, PRKD2, RPS13, HES7, TEAD1, HMOX1, SMARCA4, GDAP1, PEX3, PITX2, SLC39A11, HOXD11, LAMB3, SP6, AHCYL1, POU4F1, ERF, CHD9, APOD, ADAM22, PMM1, SCAPER, HOXD1, FXYD5, JUP, RRP1B, REST, TTC38, SHISA2, ANG, MCF2, MAFG, ZDHHC18, SNAI2, TMCC1, CAPN2, FAM149A, ANXA6, BARHL2, HSF1, TRIM9, INSYN2B, SMC1A, CPOX, ARF5, OLR1, RASL12, HOXD12, SOX15, RCC1, FOXH1, CDC37L1, GHR, RBM38, SREBF1, RAD51B, FAM107B, CALCRL, ATF7IP, DOK3, BACH2, MAP2K5, NDUFB7, REPS1, CITED1, MNX1, RSF1, FMO3, CDX2, ZC3H18, EIPR1, DCTD, ARHGAP17, LYRM9, RAB40A, HDGF, CD86, NDUFA5, ANGPTL4, PRKAA2, PLOD3, TP53I11, MICAL2, STEAP3, CPNE4, CEP152, LRRTM2, TESPA1, MCM6, MPP1, GATA3, ACAN, NEUROG1, R3HDM1, RPL28, SHISA6, YY2, NFYB, MLLT10, CYP2C8, CD44, RELN, GPR4, FOXA2, DDI2, RFC3, VSNL1, TTLL1, ADARB2, MZT2A, BHLHE40, NKX2-3, DPP3, FDFT1, ZIC2, TRIM62, KAT6A, ONECUT2, KLF3, TRIM33, XPA, NOBOX, STAT2, PSMD11, ADRA2B, TOLLIP, EXT1, VPS4B, SEC61A2, NDUFB3, COPG1, RPL27A, LILRA1, TRIT1, RPS3, EOLA1, PLEKHB2, MSR1, SMTN, ELOVL4, DNMT1, KDM4C, GCFC2, S100A4, LRRC8B, BRCA1, TIMP2, QRICH1, PAFAH2, VPS37C, CR1, PIGT, TREM2, KCNQ5, ANKRD34C, DECR1, XK, TFDP1, MAF, PAX5, DENND11, PHF11, ATP5MC1, LRATD2, RASGEF1B, SF3A2, PROX1, FCN3, GLOD4, NDN, ATM, HMGCS1, DHODH, LMO7, CITED2, PDIA2, PARVG, PAXBP1, CAMLG, IL1B, GSC2, FOXI3, PCF11, DNAJC1, NTSR2, APBB2, MLXIPL, MPST, GLRA3, SPCS1, XBP1, CALM3, SH2D5, POU4F2, REPIN1, FXYD6, METTL8, CMTM7, EGR4, LRP1B, ATP6V0E1, FOXG1, ITFG1, PTHLH, PKD2L2, JPH2, RPS14, TIPRL, PEAK1, THOC7, FAM161B, HOXD9, RPS26, DIRAS3, CCNI, AP1G2, DIPK2B, IFITM1, PPFIBP1, TULP3, SREBF2, AKAP1, SH3RF1, SS18L1, MAPKAPK2, MOSPD2, ANP32B, LRP2, BCL2L2-PABPN1, MCM4, NSUN7, SCN2A, RASAL2, RPS21, LCP2, MOSPD3, KLF7, DHRS7B, CETN2, CLPB, SF3B2, SLC44A1, OLFML3, C3, NFKB1, MEPCE, RXRA, NBPF20, PHOX2A, SUPT3H, PRDM1, GALNT14, TBX2, TFAP2B, GNA13, PSEN2, ZDHHC11, GSTM4, FOSB, SHISA9, CLIC5, FAM135B, HIRIP3, ARPP21, BLM, PLA2G4C, SMUG1, HIGD1B, PITPNA, SP140L, PHKA2, CA5B, SLC25A14, CHST7, ATP1B3, CRIP3, AHNAK, ULK1, PPCS, DCTN5, DYNC1H1, ELN, PFKP, IRF2, IL36G, AKAP3, MANSC1, MSX2, KLF15, FBXO3, TOPORS, PPP2R5A, PIK3R5, CAMTA1, KCND2, ETV5, B3GAT1, SAMD4A, PWP1, BRINP1, PRKX, ZNF221, H1-3, ANKH, ITGAL, SERPINE2, MON1B, RNMT, SP1, NFKBIA, PPIC, GPC5, ARHGAP45, IFI30, PITPNM3, ARL5B, GFI1B, POU2F2, TCF15, UBE2L6, PREP, SIRT1, WT1, SUB1, BCL2, CD82, VSX2, PIK3R2, CRTC1, E2F8, MEF2C, ZSCAN9, PRSS53, LIMK1, LYPD6, SV2B, KLF1, PPP1R14A, BMP1, CDK2AP1, HSD17B6, OTP, ACP2, KLRG1, NR5A2, PPIH, GPRC5B, CRLS1, RABGAP1L, CYBB, DGUOK, CDC20, ELOA, HEYL, DDB1, HSF4, PTPN13, TCOF1, GNPAT, LRRC40, DTX2, MID1IP1, ARID1A, OTUB2, ZSCAN16, SNX32, FAT2, TCF21, DENND5B, HOXA7, NFIX, TP73, YY1, GPR22, GNB3, CRTAP, GRB10, RCAN1, SPTAN1, COX19, CNOT1, FOXP3, MYBL1, TAL1, ZBTB10, BNC2, TSPAN18, PCDH7, SH3GL2, AQP6, CLEC2L, DCT, LILRA2, TEAD4, UBE2V2, SLC30A3, MIXL1, ATRN, MAPK8, GNMT, HBEGF, UQCR10, NTNG1, NR1H4, MAOA, H1-1, TGDS, MFSD2B, PSMD9, COMT, ARID5B, SMG5, TCF23, RASAL1, COL8A2, PRSS8, NHEJ1, PLCB1, LARGE1, PLAUR, BCKDK, TNIP2, PNPT1, TEAD3, DHRS9, DNAJA1, ZNF410, HOXA13, TRNAU1AP, GLP2R, NEK9, DMTN, STYK1, EIF3G, TMEM231, ZNF274, YPEL3, BCL11B, ZNF282, NRG1, E2F1, FZD10, AGO3, MSANTD3-TMEFF1, IRF1, IL2, IRF8, CPNE7, TCEAL2, CEBPE, ARHGEF9, SP5, ARID3C, CDH8, LYRM1, HSPA2, GALNT5, MMD2, SCN11A, TERF2IP, DCC, SSR2, PPBP, GJA4, HEY1, NR1H3, EIF2S2, EPB41L1, ADIPOR2, AIP, ABCA6, ATF3, CCNH, PTF1A, AZI2, PAX3, RHBDF1, PGAM1, KRI1, CFAP69, CEBPD, MLEC, RXRG, SEMA7A, PRSS35, AP4S1, BMP5, OSBPL7, PTS, HTR2A, NR2F1, NCBP2, MED24, SNAI1, CRAT, HDDC2, CKB, CAV2, CKAP5, CENPB, A2ML1, LGMN, GRM8, KRT17, MLKL, UXT, PTX3, TMEM150C, RHBDD1, ZBTB17, PTK2B, PCTP, RBM4B, LLGL2, ETS1, SLC22A23, NEUROD6, PPARG, SPP1, CACNG3, ANTXR2, SPI1, MGAT2, DNAJA4, GRM6, COX15, MYBL2, CD163, MSL1, IFT52, NFATC2, RIMS1, C12orf43, PELI2, HTATIP2, NME5, CYB5B, CBX5, OTULIN, SCAMP1, HMGB3, NOTO, ACTR3, ARL3, SLC25A48, FN1, TCF7L1, PWWP2A, ACVR2B, PER2, GATA4, TMEM45A, SYNC, PRIMA1, LRRFIP2, AKAP11, SELENOP, PIGZ, SPATA12, ABCC12, TTN, DVL2, COCH, PEX7, SH2B3, DDX31, NKX2-6, RYBP, MTSS1, OPA1, ARFGEF2, OR51E2, POLR2M, RPL19, NECAB2, RPTN, SMAD4, MRTO4, RALGAPB, ESRRA, SLC6A1, FAM193B, CDK2AP2, NIPSNAP3B, NKX6-1, PHYHIPL, SOX4, MDK, TBX19, CC2D2B, POU2F1, TRAPPC12, SPDEF, LAT2, FCER1A, TRAF3IP3, SPATA7, MPPED2, RSPH14, PELP1, NR2E1, FOXI1, STARD13, DAO, PLAG1, IRX6, THBS2, SIRAL2, TTC31, THAP1, PBX3, TIMM9, NCAPG2, NDUFA9, LY96, IQGAP2, AP1AR, CNKSR2, RTF1, TRIP10, FSTL4, KHNYN, TGFBI, GALNT11, IKBKB, CHML, COBLL1, RAB2A, ZPBP, NUBPL, MYL6B, SPAG16, PIGV, ASS1, BLTP3B, NKD2, SFXN1, POLR3F, NUAK2, AFAP1, RNASE2, TMEM106A, ITPK1, TMEM132D, IRF7, VAPA, JPT2, EWSR1, ZIC5, OAS3, PPP4R2, NKX2-1, TUBG2, DSG2, ETV3, SCPEP1, MRPL48, PAGE1, ZBTB35, ZBTB7B, ARID3B, LEMD3, RAB30, KDM5B, PPP1R2, NELL1, MLIP, SLC16A14, HCST, ATP6V0E2, INPP4A, MPHOSPH9, SCRT1, SLFN12, CDK20, HHIP, NFIC, TBX4, GSC, CTSZ, MLLT3, PTGS1, CARD9, CLK3, NAV3, GRM7, FAM13C, TOP1MT, KCNH8, PTPRG, MAD2L1, CDC42SE1, KMT2C, HLF, NID2, MTF1, CLIP3, LHX2, HMBOX1, DPP6, ORC1, PLPP2, SOX1, ADAM17, ADPRH, PHLDB2, TOMM6, SLC38A6, CREBBP, TOX, SP110, PPP2R2B, MOB3B, PLA1A, ATP13A2, CASC3, RELB, PLCG1, LRP12, RPS7, ZNF623, SH3BP2, RFX4, FCGR2A, E2F6, FOXN3, PSME3IP1, DNA2, ITGB2, HOXD3, TMEM177, SLC26A2, COG8, NCS1, OLFM4, TTC19, COX7C, CEP85, ATP9B, IRF9, KCNJ2, KLK7, SEC62, FBXL16, NFATC3, SAP30L, CAPG, LY6H, MANBA, IFT38, LITAF, FLNA, HAPLN1, RFX5, TFAP2C, DHX34, MTNR1A, MGST3, GFUS, CTCF, LRRC31, MRPS18A, POLE3, GIPR, HOXA1, SLC17A7, DDIT3, SIRT2, SYN1, CTNS, PRORP, NACC2, MT1E, MEF2A, ZSCAN26, LILRB1, RPS15, GMPS, SF3B1, ARL1, EOMES, SPATA18, IMPA1, RALGDS, PDE7B, TFAP2A, FES, GPI, LTF, SIM1, MAPK1, G0S2, DNAH7, ONECUT3, RAD51C, GLB1, RAP1A, TGFB3, IMPACT, TENM4, SLC5A1, BCL11A, NCF4, PCYOX1L, DGKA, CDC40, GLUD1, FUCA1, HERC5, CLDN16, NOL8, HOXC11, GINS1, KCNS1, SLC35A1, RHBDD2, KCNA1, NFIL3, USF2, ATP12A, EFNA2, TBX10, H2BC18, HABP4, MTAP, KIF17, NFATC1, ZNF358, NIPAL2, FOXO3, UBXN11, CRLF1, TBC1D31, EIF5A2, L3MBTL1, USP20, UQCRC2, RBM48, POU3F1, GPS2, FOLH1, INPP5B, MAP4K4, ZFPL1, RPL23A, LHX4, AZGP1, KLHL24, PYDC2, CDC7, HIP1, REG1B, OLA1, EIF2AK2, MESP1, TRIM21, SATB1, HOXC10, JADE3, GLCCI1, GNRH1, ACTG1, LYPLA1, SAFB2, ROS1, FAM168A, ULK4, SEZ6L, ATF4, DDHD2, ISYNA1, FBXO16, CCP110, HOMER1, NPHP1, ELF5, UNC13A, MYB, SIX2, MAFF, RGS16, CRTC2, SPHK1, PTPRM, ME1, HOXA2, TMEM160, RAPGEF3, USP36, NME7, EMX2, TAF1D, ZFP28, SHROOM1, DDX39A, BPTF, MRPS5, ATP6V1E1, TMEM109, TIMCC, HES1, LYPD6B, SLAMF1, STAB1, ESX1, STAT1, E2F3, MRTFB, CDK14, KLF8, SPACDR, SEH1L, FOXQ1, DHRS11, GFRA4, DZIP3, HSPB3, CXCR4, C1R, LRP4, KCMF1, TENM2, ZBTB34, FGF16, ZHX2, ETV6, PCBP3, DDX25, GAMT, AGL, ISCA2, PHLPP1, ITGA7, THRA, KLF10, FOXO4, ZNF23, KLC1, RIMS2, DPRX, EBAG9, IRX5, APOBEC3F, PHYHIP, KATNB1, NEFM, ETV1, FOXK2, SERPINH1, MED1, IL21, MAFB, SPA17, FEV, WASF1, H3-4, DNPH1, PLXNC1, EPHA3, PLSCR4, VPS26C, TLE2, FAM169A, PGRMC1, TAL2, CIMIP6, GCC2, DDX17, ELAPOR2, GATA6, TEF, THSD7A, MARCO, CTSA, NR3C2, HS2ST1, TZMP1, AKIP1, CCNG2, REEP3, BCOR, ZBTB33, CTSS, FOXD4L1, CRLF3, GPRASP1, HOXC13, ADGRL3, CBFB, TUBD1, NIPBL, TASP1, JUND, SIRPA, ACADSB, ZNF318, SOX11, NIPSNAP1, MCHR2, LRP10, GRK3, HTR1B, BCL6, ATF1, MAP3K9, FKBP14, ASXL1, EFR3B, MESP2, H2BC21, MID1, C5AR1, IL32, FNDC10, CPM, LILRB4, KANSL1L, FOXA1, ATRNL1, LHX8, TCF3, GCM1, F8, COBL, CAMK1G, PRPS1, GJB6, ZSWIM8, CHCHD7, RGS20, HES6, DLAT, ALG12, TAF11, ANGPT2, ZXDC, SOX13, HIC2, NUDT18, PRDM5, ZNRD2, UTP20, NEURL2, GTF2I, PNPLA6, PBX1, TSPAN7, UGGT2, SNAI3, CDH20, CDKN2C, TNIK, PLAGL1, SALL1, PGM1, RYR3, ITPKA, LRRC49, HSD17B1, PHACTR4, CCL20, SLC6A17, FOXI2, MT1X, FOXO6, PAX4, BHLHE41, MAX, NPR3, DPP8, FGFR1, ACOT8, RORA, CLEC4A, B4GALT6, ACTA2, PPA2, ZFP36L2, TRDMT1, PTPRN2, ARNT2, SOX7, NHLH1, SLC35D4, ISG20, KCNF1, CDH12, HAS2, RPL39L, RASGRP1, MT1H, ZNF76, CLXN, MLX, STAT6, DOP1A, TBXT, MAN2A2, SLC6A12, LAG3, UCHL1, GEM, ATP2B4, TMEM168, CUL2, NR4A2, COX5B, HMG20B, HSF2, GSK3B, TFAP4, HELB, ARNT, HOXA9, SLIT1, METTL25B, INSR, ZNF544, CRYBG1, TNRC6A, B9D1, PARPBP, NDUFS1, MLXIP, ALDH5A1, RCC2, STAM2, WIPF3, TBP, PLSCR1, DDIT4, DDX23, RNF128, EMP3, TFCP2, POU1F1, NFYA, PDSS1, C16orf54, SLC4A2, SRP9, LRRC1, HOXB9, CDH9, CHGB, ZNF592, PRKAR2B, YBX1, UBAP1, CCR6, RFX7, C2orf68, C2CD5, CA4, LAMB1, SH3BP4, GATA5, BAALC, SOX10, HMG20A, MSTO1, GMNN, PCDHGC5, POU3F3, SLC25A44, ICA1, TNFAIP6, PLOD2, DUSP9, EMC9, PRDM4, TPD52L1, BMPER, SORCS3, FOXD3, CDC5L, RBFA, MPZL1, CFAP298, SERPINE1, SMIM17, ENTPD1, FAM50A, PAX1, POU3F2, SLCO3A1, MXI1, RPL7A, CPED1, DNAJB1, RFX6, FTH1, DDX27, TLCD1, HRAS, LIMD2, TKFC, ARRDC2, CNKSR3, TMEM268, KIAA1958, HOXA5, SBNO2, TAB3, MC3R, BACH1, MBD6, FBXO32, GPR149, PPFIA4, NEUROD2, LMO2, CYRIA, ELAVL2, YEATS4, PLCL2, DYSF, CNPY2, CKS1B, CDH4, REC8, LGI1, ZSCAN4, TNFRSF11A, MAST3, CPNE6, AKAP5, FLI1, NRG4, KNOP1, PRKCB, IDS, BHLHE23, RPL30, TM9SF4, TMEM140, F2RL3, DPYD, CAMK1D, BARHL1, MSL2, CSF3R, IFITM2, FRS3, ANXA11, FBXL17, RNF217, ZNF713, SMYD2, KIT, ZNF860, TUBG1, BFSP1, E2F4, CLN3, ZBBX, NFYC, EFR3A, SNX13, MYH1, LDHAL6B, CXCL10, GPM6A, CIP2A, NDUFA10, ETNPPL, RIPOR2, FOXP2, NKX3-1, EN2, HOXB5, P2RX4, ERAP2, ARPC1B, INPP5A, CUX1, MAPK7, ERG, MOCS1, NAPA, BIVM-ERCC5, TRAPPC2B, JADE2, HP, EXOC1, PHC1, LMNB2, PEBP1, FIBP, KCNS3, RSAD1, ALDH1A1, NKX2-4, REEP1, ATP5MK, HPGD, ANPEP, ATXN1, LRP5, HOXA10, SOS1, SOX2, EN1, HOPX, AP3B2, NECAP1, NECAB3, PCSK6, ZNF34, APLNR, LDLRAP1, ENO2, SPINT2, ELK1, CHUK, NR2C2, MYC, ZNF226, ATP5IF1, FCHO1, DYNC2H1, TXNDC9, BATF, DGKD, KLHL22, MECOM, GRINA, MAP1LC3C, AP2A2, PTPRA, HES2, MKLN1, GRIA2, PKNOX2, EBNA1BP2, ENO1, VPS35L, SRY, ZNF200, TMEM229A, PPARA, VAV1, UGGT1, CDC42, NDNF, NR0B1, HOMER3, POLR2K, CCDC82, CSRP1, TCF7L2, COLGALT1, C9orf152, RPS19, POLDIP3, VIP, INPP4B, GNG3, NR2F2, CYTH2, MAP3K3, LYAR, PRDM14, TTYH2, CX3CL1, VPS41, YWHAZ, HEY2, GNA15, ST18, NEO1, HOXB6, NEUROG3, SMARCC2, AGBL4, GLIS1, SLC1A4, PARP3, LGALS9, DOCK3, CA2, WHRN, FSIP1, PDIA6, RBPJ, ZNF385D, SOX18, BLVRB, C10orf88, SLC4A3, AOPEP, MTHFD1, SNRNP25, CACNG8, P4HTM, RNF220, NEUROD4, CALD1, ALX1, MAPK9, CLEC10A, AP3M2, APBA2, PTPRS, HSPA13, GABPA, UQCC1, TRIQK, ZNF667, C13orf42, GFI1, CHRAC1, LIN37, HS3ST3B1, NR3C1, TYK2, ANKRD40, PHF21A, RBM25, MORC2, SELL, ELAPOR1, NIPA1, AHNAK2, OFD1, MYOD1, NFATC4, C3AR1, TXNDC5, PSMC3IP, DOK1, ESR1, ADGRB2, ERBB4, TAF4, NPTXR, STX10, MET, STYXL1, UAP1, NDUFV1, MSX1, GRN, PAK5, NPC1, SOSTDC1, PAX9, MAFA, MUL1, MTF2, GATA1, SPDL1, POU4F3, RPH3A, SCN3B, SMARCC1, SLC8A3, MKNK2, SLC38A10, HIPK2, ELF4, SLC7A8, TBX1, MT1F, CGGBP1, EFHD1, IL18BP, KCNJ13, ATP5F1D, RPAP1, TMEM125, MRPS35, C1QA, ANGPTL2, PIEZO2, HSD11B1L, FOXD4, GPR55, STOML1, MYO16, SIGIRR, DENND4C, ZNF775, MCPH1, ADCYAP1, APLN, HDHD5, NGFR, MSRB1, STAT4, CDS1, ABCD4, ZNF460, ZNRF2, NUP210, CD180, GBP2, PRKCSH, LRRC8D, HDAC6, RNASEH2B, ZNF442, STS, KALRN, PABPC1, TTC8, LRFN5, ARHGAP15, POGLUT2, SIDT1, TMEM64, SOX14, PPP1R12A, NEURL1, SLC26A4, ARX, TMEM200A, ETS2, ABHD4, IRX4, AP1S3, FBXW2, LIMD1, OLIG3, SART3, EIF4G3, CSTF3, SGSH, SLC2A2, HNF1B, EMX1, NR4A1, GBX1, TJAP1, CERS2, PPEF1, DAPL1, OLIG2, KEAP1, ATF7, ETV7, TMEM126A, MISO1, HNF4G, COMMD4, PSD3, MAPK8IP3, FOS, ZNF202, KIAA0319, MYLIP, HOXB1, TINAG, HOXC6, SYNM, DMKN, STON1, HLTF, SOCS6, NR1H2, BCL6B, FLRT2, SEC61G, OSTN, SLC24A2, EML6, RUNX3, PSMA1, ZNF589, ENTR1, LIPF, USP45, CNTNAP5, COG1, RELA, TMEM115, PIRT, LMAN2L, SLCO4A1, LOXL2, FHAD1, CSMD3, PPARD, UBIAD1, GCC1, JUNB, PRKAR1B, RORB, RPLP1, SUN5, PGAM2, GRIA3, ZFP69B, SIPA1L1, ARMH4, HNRNPA1, HOXD10, PCGF3, RAX, CSF3, DDAH1, ABI2, FLNC, GIMAP1-GIMAP5, NFAT5, ADGRB3, MEX3C, ALDOB, LSM10, CYRIB, ANKRD6, POGLUT1, TULP4, ARID5A, PLA2G7, DHFR, TTC39C, GSAP, TIMM23, PTPRR, ALOX15B, PITX3, CTBP1, ITGAM, GNB5, LGALS8, RPS6, CAV1, FOXS1, TENM1, UNCX, PRDX5, FOXA3, SEC24A, BABAM2, BANP, IRF3, FOXD4L3, ZNF780B, SPC25, RAB25, PIK3CA, HESX1, SPOCK2, EVX2, MPO, VEPH1, E4F1, GALNT16, SHC1, SLC19A3, DNAAF10, AGK, CSMD1, IL12RB2, ADAM15, HOXB8, USP7, HIVEP3, GABRG2, PIK3C3, C21orf91, CMAS, ALX3, IL6ST, AFP, EBLN2, PREB, TRMT10B, SPAG4, ZNF384, FTSJ3, OLFM3, PAK6, JUN, ERG28, ARHGEF11, NPFF, JMJD7, TGIF1, FOXB2, HOXD13, LETM2, PDK2, ZNF232, MAN2B1, THRB, LHX9, DLD, TNPO1, PPP2R1B, PITX1, VPS13A, PDX1, SMYD3, SHB, FOSL1, CCDC61, TMUB1, MC4R, AUP1, KIF1C, SOX21, APEX1, RFX8, CERS4, SLC12A7, SLC32A1, VEZF1, DNAI4, AIRE, WDR45, GCNT4, POLA1, MAFK, STAT5A, TTC21B, LRRC3B, RAPH1, LRRK1, PCP4L1, RGS4, NBEA, DMBX1, CSF1, PTPRN, PTPN3, NPBWR1, ARHGEF10, PXMP2, CDX4, GADD45A, MTPAP, FGR, PNMA3, PABPC1L2B, MAPK3, GNG10, INSM1, KIF24, TECRL, ATP5PF, DMXL2, TBR1, ECHDC2, PLK2, ARK2C, HSPA6, H3-3A, MITF, FZD5, BDNF, RASA4B, CCBE1, PLN, CGREF1, CEBPA, ARHGEF33, P3H2, HIVEP2, GRIN2A, CASP9, CDH10, NUDT14, TTC3, CCL1, SGPL1, ZBTB7A, S100A13, BAZ1B, COL12A1, GPX4, P2RX7, HERC1, AOX1, METTL4, RPL32, NRN1, PGR, CHRNB1, CUX2, CDIP1, HOXB13, PSMA2, SERHL2, PCDHA5, DKK3, NRP2, VPS33B, RAB4B, SHCBP1, CRYM, C1orf115, MAPK10, GAB1, MRPL1, NDUFS3, DIP2B, SPMIP6, TFAP2D, ZNF224, MAPRE3, ZNF75D, FKBP5, CCDC85A, PPP3R1, POU2F3, LRCH4, KLF5, LSM5, CHRDL1, LIPI, RTTN, LHX3, CEBPG, HNRNPH1, PHOX2B, NEK10, SASH3, TMEM39A, SKIC8, IL3, CLEC18B, PXDC1, CHAF1B, GATA2, TMC6, SIX5, APP, RPS10-NUDT3, ZBTB18, VPS29, GDAP1L1, NTM, SERF2, MAGED1, RPGRIP1L, CRTAC1, NFE2, RNASET2, MICU3, CTNNA2, SPIC, BCAP29, GALNS, GLDN, FAM76A, CNMD, DMRTA2, THNSL1, TFE3, PPFIBP2, RAI14, ZNF93, GAB3, FRAS1, PTAFR, SGK1, MT2A, STARD7, PCMT1, HPCAL4, TCAF1, FAN1, ICA1L, WDR90, TARBP1, WDR5B, OLFML2B, ZIC4, WDR17, UCK2, FNDC3B, RGS7, ATF2, POLR3B, ASTN1, OCA2, PHF24, STOX1, EGFL6, PARP9, PAM, SLC23A1, RNF14, HOXA11, HAND2, DNAJB6, CADPS, EML2, QPCT, GSTA4, FOXJ2, ZIC3, HCAR3, NINJ2, ACTL6B, TBPL2, RPL31, PCSK5, TGFA, SLC26A6, CADM3, CFLAR, FAM217A, DZIP1, ENGASE, HOXD8, TIAL1, DRAM1, DCLRE1C, NDRG1, POU5F1B, ANKRD29, TBX21, MEF2D, AP1S2, AMACR, ZNF10, A2M, CHST3, S1PR5, ZNF24, HNF4A, HAND1, INVS, PRDM2, RAPGEF6, OXCT1, CD9, RNF152, WDR83OS, NT5E, SPZ1, EP300, UQCR11, BOLA3, NAV2, MYO18A, MZF1, FCGR3A, BMP4, LEF1, ATP6V0A2, SPRED1, RND3, NFE2L1, SPTBN2, SLC25A4, CDK3, NCEH1, UNC5B, PRG4, NKX3-2, NAMPT, SLC25A16, PIN1, MTR, NRXN3, PI4KA, KCNAB1, SCG3, S100A6, GNB2, IRF4, SH3PXD2B, MAP3K8, TAGLN3, MAP9, FOXP1, SOWAHB, PIK3CB, RARA, KCND3, NCAPD2, MN1, SLC25A20, MED14, CADPS2, STXBP2, TRIM68, ABTB3, FKBP1C, LTBP1, ACE, GNAO1, ZNF550, MGA, DTNB, CDRT4, HP1BP3, TWIST2, PIK3R1, FHL1, SPEF2, MANBAL, CLPTM1, PNP, TAS2R3, DSE, ALOX5AP, YIPF1, IL10RA, WNK1, THOC1, VRK1, PKNOX1, DMD, SCAMP2, SPN, CLOCK, SIPA1, HOXA6, SASH1, CHRM3, FOXE1, CREB3L2, ARMCX5, MBD5, ABCC1, CDK5R2, GSX1, CREB3L1, OTX2, SDCCAG8, CRH, LILRA6, TRPM7, PDE8B, INTU, SLC2A9, EOLA2, SCAMP3, PAN2, TMC7, MFNG, COLQ, NALF1, FGFR2, SOX8, WSCD1, PHTF2, RSPH3, ME3, ARHGAP24, CD34, GRAMD1A, RTN4RL2, ERH, HERC6, CYP20A1, TCERG1, RARB, QDPR, PTBP1, PLEK, ESRRB, ACSL6, MYF6, TP53, PCSK1N, STK38, FBXO21, CACYBP, TRPC4, SRRT, NFKB2, CTBP2, HINFP, NRL, MOB4, FAIM2, SYNE1, MAS1, SAV1, SP3, SAMHD1, CDV3, ITGA10, BRIP1, ZIC1, MAPK8IP2, PLCH1, FOXF2, ATP6AP2, GH1, ATP6V1A, DENND6A, IQGAP1, TREM1, UBE3A, PLP2, NRF1, MVD, ORC6, S1PR3, NRIP1, TBX20, SEM1, UNC13C, NDUFS4, IKZF1, VPS45, RPS12, MPZL2, STX12, VDR, PRPF39, ISX, SP100, CACNA1D, ST6GAL2, HHATL, DYNC2LI1, FHIT, KLF9, MAP2K1, SERPINA5, FOXM1
